Gene lists read by software from the paper's tables and supplementary files (Rummagene). Names were converted to human gene symbols, whatever the organism studied; row order is not kept.

Genes (1279): AADAT ABCC4 ABCC5 ABHD11 ABHD14A ABHD2 ABHD3 ACAD8 ACER3 ACKR3 ACLY ACOT9 ACOX1 ACSL3 ACSL5 ADAM19 ADAM9 ADAMTS1 ADARB2 ADCY3 ADCY6 ADD3 ADGRG2 ADISSP ADM ADM2 AFF1 AFF3 AFF4 AFMID AGR2 AGR3 AIDA AIF1L AK4 AKR1C3 AKR1C4 AKR7A2 AKR7A3 ALB ALCAM ALDH1A1 ALDH1A3 ALG13 ALG3 AMACR ANKRD13A ANKRD22 ANKRD37 ANKRD6 ANTXR1 ANXA2 ANXA2R ANXA5 AP1B1 AP1G1 APIP AQP3 AR ARF4 ARFGAP3 ARFGEF1 ARG2 ARHGDIB ARHGEF10 ARHGEF2 ARHGEF37 ARMC12 ARPC3 ARRDC1 ASAP2 ASB9 ASF1B ASIC1 ASMTL ASRGL1 ASZ1 ATAD5 ATF3 ATF5 ATG7 ATM ATOH8 ATOSA ATP1A1 ATP1B1 ATP23 ATP2A2 ATP2B4 ATP5F1D ATP6V0A2 ATP6V0B ATP6V0E1 ATP6V1D ATP7B ATP9A ATPAF1 ATRN AUNIP B2M B3GAT1 BACE2 BAIAP2 BAIAP2L2 BARD1 BASP1 BBS4 BCL11A BCL2L1 BCL2L2 BCL3 BCL6 BEND3 BEND4 BEX1 BEX3 BHLHE40 BIVM BKGD BMPR1B BNIP3 BRCA1 BRI3BP BRMS1 BTBD2 BTBD3 BTG1 BTG2 BZW2 C11orf52 C1orf115 C1orf116 C2orf76 C8orf33 C8orf34 C9orf152 CA12 CABLES1 CADM1 CADPS CAMK2B CAMK2N1 CAMKV CAMLG CANT1 CANX CAPN5 CAPRIN2 CAPZB CARMIL1 CASD1 CASP3 CBLL1 CBR4 CBX2 CCDC14 CCDC34 CCDC50 CCDC57 CCDC83 CCDC86 CCDC9B CCL2 CCNA2 CCNB1IP1 CCNB2 CCNE2 CCNF CCNG2 CCNO CD302 CD47 CD59 CD63 CD9 CDC14B CDC25A CDC42EP2 CDC42SE1 CDC45 CDCA4 CDCA5 CDCA7 CDH10 CDH3 CDK1 CDK14 CDK19 CDK4 CDKN1A CDR2L CEBPD CEMIP CENPA CENPF CENPH CENPM CENPN CENPU CENPV CEP295 CEP78 CETN2 CFAP298 CHAF1B CHEK1 CHIC2 CHKA CHP1 CHPT1 CHRNA2 CHTF18 CIAO2A CIPC CITED2 CKB CKLF CLDN12 CLDN7 CLDN8 CLINT1 CLK3 CMAS CMBL CMC2 CMSS1 CMTM3 CMTM7 CNDP2 CNKSR3 CNOT12 CNTFR COG3 COL9A2 COLEC12 COPE COPG1 COPRS COQ10B COQ8A CORO1B CORO2A COXFA4L3 CPNE1 CPSF3 CREB3L2 CREB3L4 CRELD2 CRIP2 CRNKL1 CRTAP CRY2 CRYAB CSGALNACT1 CST1 CST2 CST3 CST4 CTBS CTDSPL CTNNBL1 CTPS2 CTSF CTSH CTTN CUEDC2 CUX1 CWH43 CXADR CXCL10 CXCL16 CXCL8 CYB561 CYB561A3 CYB5A CYBC1 CYP2U1 CYP4V2 CYTH1 CYTH3 DACH1 DAD1 DBI DCAF6 DCXR DDC DDIT4 DECR2 DENND11 DGCR6 DGCR6L DHCR24 DHCR7 DHRS11 DHRS7 DHTKD1 DIPK1A DIPK1B DIS3L DLL1 DNAJA4 DNAJB9 DNAJC10 DNMT1 DNPH1 DOCK10 DOCK7 DONSON DPP3 DPP7 DPY19L2 DPYSL2 DSCC1 DSEL DSG2 DSN1 DTL DTX2 DTYMK DUSP3 DUT E2F2 E2F3 EAF2 EBP ECI2 EDEM1 EEF2K EFCAB11 EFHD2 EFNB2 EFR3A EGR1 EHBP1 EIF2B4 ELK4 ELL2 ELOVL1 ELOVL2 ELOVL5 ELOVL7 EMP1 ENC1 ENG ENO2 ENTREP1 EPHA4 ERBB2 ERG ERN1 ERP27 ERRFI1 ESPL1 ETV6 EXO1 EXOC6 EYA2 F2R F2RL1 FABP5 FADS1 FAH FAM107A FAM110B FAM111A FAM117B FAM171A1 FAM177A1 FAM241A FAM53C FAM91A1 FANCD2 FANCG FANCI FAS FASN FBL FBLN2 FBP1 FBXO46 FBXO5 FDFT1 FEN1 FGFR3 FGFRL1 FHOD3 FIBP FICD FKBP1B FKBP2 FKBP5 FLNB FOLH1 FOXJ3 FOXN3 FOXRED1 FRAS1 FSTL1 FZD1 FZD5 FZD8 G3BP2 GABBR2 GADD45A GADD45G GALK2 GASK1B GATA2 GCAT GCOM1 GCSH GDF15 GFPT1 GGPS1 GINS2 GIPC1 GK5 GLB1L2 GLG1 GLI3 GLMN GLRX GLRX2 GLUD1 GMNN GMPPA GMPPB GNAQ GNE GNG4 GNMT GOLGA3 GOLGA4 GOLGA5 GOLGB1 GOLIM4 GORASP1 GOSR2 GPCPD1 GPER1 GPR162 GPRIN2 GPT2 GPX3 GRB10 GREB1 GRIA2 GRK2 GRK5 GSKIP GSR GSTO1 GSTO2 GTF3C6 H2AJ H2AX H2BC5 HADH HAUS8 HBQ1 HDGFL3 HELLS HERC1 HERC3 HERC5 HERPUD1 HES1 HES2 HES4 HGD HIF1A HIGD1A HIPK2 HJURP HK2 HLA-B HLA-DMB HLA-DRB1 HM13 HMG20B HMGB2 HMGCS1 HMGCS2 HMGXB3 HNRNPDL HOMER2 HOPX HOXA10 HOXA13 HOXA5 HOXC4 HOXC8 HOXC9 HPGD HROB HS6ST1 HSD17B6 HSD17B8 HTRA1 HYOU1 IDH1 IDH3A IDI1 IFI30 IFRD1 IFT140 IGF1R IGFBP2 IGFBP3 IGFBP5 IHH IKBKB IL10RB IL1RAPL1 IL20RA IMPDH2 INPP1 INSIG1 IRF2BPL IRS2 IRX4 ISCU ITGA3 ITGB1 ITLN2 ITM2A ITPR2 ITPR3 ITSN1 JAG1 JAM3 JKAMP KBTBD11 KCNG3 KCNH2 KCNK13 KCNMA1 KCNN2 KCNQ3 KCTD12 KCTD3 KDELR3 KHDRBS1 KHDRBS3 KIF11 KIF15 KIF20A KIF22 KIFC1 KISS1R KLF15 KLF4 KLF6 KLHL2 KLHL24 KLHL3 KLHL36 KLHL5 KLK2 KLK4 KNTC1 KPNA1 KRAS KREMEN2 KRT19 KRT8 KRTCAP3 LAMB1 LAMC1 LANCL1 LAPTM4B LASP1 LAT2 LCP1 LDLR LDLRAD3 LETMD1 LGMN LHX2 LIAS LIFR LIG1 LIMS1 LIPG LIPT1 LLGL1 LMO4 LONRF1 LPCAT3 LPIN2 LRATD2 LRIG1 LRP3 LRP5 LRRC20 LRRC26 LRRC75B LRRFIP2 LRRN1 LSM2 LSM4 LSM7 LTA4H LUM LYSET MACIR MACROH2A2 MAD2L1 MAF MAFB MALT1 MAN2B2 MANBA MAP1B MAP3K5 MAP3K6 MAP7D1 MAPK6 MAPKAPK3 MARCKS MARVELD3 MATK MATN2 MB MBOAT1 MBOAT2 MCCC2 MCM10 MCM2 MCM3 MCM4 MCM5 MCM6 MCM7 MDC1 MECOM MELK MERTK METRNL MGAT5 MGME1 MGP MICA MICAL1 MID1 MIS18A MKRN1 MME MND1 MOAP1 MOB4 MORN2 MPC2 MPP1 MPZL1 MPZL2 MRFAP1 MRPL11 MRPL35 MRPL41 MRPS23 MSMO1 MSRB2 MT2A MTA1 MTARC1 MTMR2 MTMR9 MTURN MUC20 MVB12B MXD3 MYBPC1 MYC MYDGF MYH9 MYL12A MYL6B MYO1B MYO1C MYO1G MYO6 MYOF MYRIP MYT1 NAAA NAALAD2 NANS NAP1L1 NASP NCALD NCAPD2 NCAPD3 NCAPG NCAPG2 NCK2 NCOA7 NDFIP2 NDRG1 NDRG4 NEBL NECTIN2 NEDD4L NEFH NEK3 NEMP1 NENF NETO1 NEURL1B NEURL3 NFIB NFIL3 NFKB1 NFKBIA NFKBIZ NFU1 NIBAN2 NKX2-2 NME4 NMT2 NOP53 NPM3 NPR3 NR1D2 NR4A2 NRCAM NRP1 NRXN2 NSDHL NSG1 NT5DC2 NTN4 NTPCR NUDT11 NUDT22 NUP107 NUP85 NUP93 NUSAP1 OAF OAS3 OCEL1 ODC1 OIP5 OLFM1 OPRK1 ORC3 ORC6 ORM1 ORM2 OSBPL5 OSBPL8 OSGIN1 OSR2 OSTC OSTCP2 OSTF1 OVGP1 OVOL2 P3H3 P4HA2 P4HB PABPC1L PACSIN1 PACSIN2 PAK1 PALM PALS1 PAPSS2 PAQR4 PARP12 PASK PAXIP1 PBK PCCA PCDHB5 PCLAF PCNA PCNX4 PCP4 PDCD4 PDE6A PDIA5 PDLIM3 PDPR PDSS2 PDXDC1 PDZRN3 PEA15 PELI2 PEX10 PEX13 PFKFB2 PFKFB4 PFKM PGAP6 PGC PGLS PGM3 PHACTR4 PHF13 PHGDH PHGR1 PHLDA2 PHLDB3 PIAS1 PICALM PICK1 PIGH PIK3C2A PIK3R2 PIM1 PKIA PLA1A PLA2G2A PLA2G4E PLA2G7 PLAAT3 PLAT PLEKHB2 PLEKHH1 PLIN2 PLK4 PLP1 PLPP1 PLPP3 PLPP6 PNKD PODXL2 POGLUT3 POLA1 POLA2 POLD1 POLD4 POLQ POLR1D POLR1E POLR2I POLR2M POLR3E POPDC1 POPDC3 PPCS PPFIA2 PPFIBP2 PPM1B PPM1E PPM1H PPP1CB PPP1R3C PPP2CB PPP2R3C PRAC1 PRAG1 PRCP PRDM1 PRIM1 PRKAR2A PRKCD PRKD1 PRKDC PRKX PROM2 PRPF4 PRR15L PRR16 PRRT3 PRUNE2 PRXL2A PSAT1 PSIP1 PSMG4 PSRC1 PTGER2 PTGES PTGFR PTGR1 PTPMT1 PTPRM PTS PWWP3B PXMP2 PXN PYGB QDPR RAB20 RAB27B RAB40B RABAC1 RABGGTB RACGAP1 RAD51AP1 RAD54L RAI14 RALY RAMP1 RANBP1 RAP1GAP RASD1 RASSF2 RASSF7 RBBP8 RBBP9 RBM18 RBM47 RCN1 RDX REEP1 REG4 RELL2 RER1 RETREG1 REX1BD REXO2 RFC4 RFC5 RFPL2 RGMB RGS10 RGS17 RHBDD2 RHBDF1 RHOB RHOC RHOU RHPN2 RIPK2 RMC1 RMI1 RMI2 RNASEH2A RNASET2 RNF103 RNF130 RNF145 RNF19A RNF34 RNF41 RPA1 RPA2 RPL14 RPL37 RPS29 RPS6KA5 RRBP1 RRM1 RRM2 RSRP1 RTN3 RTN4 RTTN RUNDC3B RUSC1 RWDD2A S100P SAAL1 SACK1D SALL2 SALL4 SAMD5 SAPCD2 SAR1B SASH1 SAT1 SBK1 SBSPON SC5D SCAMP5 SCCPDH SCML1 SCPEP1 SCRG1 SDC1 SDC2 SEC11C SEC14L5 SEC16A SEC23B SEC24C SEC24D SEC61A1 SEC61B SEC61G SELENBP1 SELENOS SEMA3C SEMA4D SEPTIN3 SERINC2 SERP1 SERP2 SERPINA3 SERTAD1 SERTAD2 SESN1 SESN3 SETD3 SFR1 SFXN5 SGCE SGK1 SGSH SGSM1 SH3BP4 SH3GL3 SH3PXD2A SH3RF1 SH3TC1 SHROOM3 SI SIRPA SIVA1 SIX5 SKA3 SKP2 SLC12A2 SLC15A2 SLC16A10 SLC17A4 SLC18B1 SLC1A5 SLC22A23 SLC22A5 SLC25A19 SLC25A20 SLC25A42 SLC26A2 SLC26A3 SLC27A2 SLC27A3 SLC29A1 SLC2A3 SLC2A5 SLC2A8 SLC30A2 SLC31A2 SLC33A1 SLC35C1 SLC35E3 SLC35F2 SLC38A11 SLC3A1 SLC41A1 SLC44A1 SLC44A3 SLC44A4 SLC45A3 SLC4A4 SLC4A7 SLC52A2 SLC5A6 SLC60A1 SLC61A1 SLC9A2 SLCO5A1 SMAD3 SMAP1 SMARCA2 SMARCC2 SMOC2 SMS SMYD3 SNAI2 SNAP91 SND1 SNRK SNX22 SNX25 SNX5 SOBP SOCS2 SORD SOX13 SOX9 SPATA20 SPATC1L SPCS2 SPCS3 SPDEF SPECC1 SPECC1L SPG21 SPOCK1 SPON2 SPRED1 SRGAP3 SRI SRPX SRXN1 SSR1 SSR2 SSR3 ST3GAL4 ST6GAL1 ST6GALNAC1 ST6GALNAC5 ST7 STAMBPL1 STARD3NL STC2 STEAP4 STK39 STMN1 STT3A STX3 STX5 STXBP6 STYK1 SUMF2 SUOX SURF4 SVIL SYTL2 SYVN1 TACC2 TARBP1 TARS1 TAX1BP1 TBPL1 TCEA2 TDP1 TECPR1 TESC TESK1 TESK2 TEX2 TFAP2A TFCP2 TFF1 TFF3 TFPT TGFA THAP10 THBS1 THOC3 THOC5 THYN1 TIMELESS TIMP2 TIPARP TK1 TM4SF1 TM9SF1 TM9SF2 TMC6 TMCC3 TMED10 TMED5 TMED6 TMED7 TMED9 TMEFF2 TMEM106C TMEM121B TMEM123 TMEM125 TMEM141 TMEM158 TMEM160 TMEM178A TMEM192 TMEM238 TMEM268 TMEM33 TMEM45B TMEM50B TMEM62 TMEM79 TMEM87B TMPRSS2 TNFAIP3 TNFRSF21 TOB1 TOP2A TOX2 TP53I13 TP53INP1 TP53INP2 TPD52 TPD52L1 TPM3 TRAF3IP2 TRAM1 TRAPPC6A TRIB1 TRIM2 TRIM37 TRIM48 TRIM51 TRIP13 TRPM2 TRPT1 TRPV6 TSC22D1 TSPAN13 TSPAN5 TSPAN7 TSPAN8 TSPYL2 TTK TTR TUB TUBA3E TUBB TUSC1 TUT7 TVP23B TXNRD1 TYMS UAP1 UBASH3B UBE2L6 UBE2T UGT2B15 UGT2B17 UGT8 UHRF1 UNC93B1 UNG UPK3BL1 USP33 VAV2 VCL VGF VPS26B VPS37B VSTM2L WASF3 WASHC3 WDR1 WDR37 WDR54 WEE1 WHAMM WIPI1 WNT2 WWC1 XBP1 XPR1 XRCC3 YEATS4 YIF1A YIPF1 YPEL1 ZBTB16 ZBTB20 ZC2HC1A ZC3HAV1 ZDHHC9 ZFP36 ZFP36L2 ZFTA ZMAT3 ZMIZ1 ZMYM3 ZNF189 ZNF217 ZNF35 ZNF350 ZNF385B ZNF395 ZNF432 ZNF462 ZNF503 ZNF525 ZNF536 ZNF541 ZNF581 ZNF589 ZNF615 ZNF697 ZNF704 ZNF761 ZNF765 ZNF813 ZNF816 ZNF827 ZNF83 ZSWIM8
Column: supp_gku1375_nar-02461-x-2014-File012.xlsx-siNON_Androgen_regulated-Symbol
Caption: SUPPLEMENTARY DATA

Genes (1691): AAMDC ABCA1 ABCC4 ABCC5 ABHD11 ABHD2 ABLIM1 ABRACL ACAA1 ACAA2 ACAD8 ACADVL ACER3 ACKR3 ACLY ACOT9 ACOX2 ACSL1 ACSL3 ACSS1 ACTL10 ACTN1 ADAM19 ADAM9 ADAMTS8 ADAMTS9 ADARB1 ADARB2 ADAT3 ADCY1 ADCY3 ADD3 ADGRF5 ADGRG2 ADIRF ADISSP ADM ADM2 ADRA2A ADRB1 ADRM1 ADSS2 AFF1 AFF3 AFMID AGL AGR2 AGR3 AHCYL2 AIDA AIF1L AK3 AK4 AKAP12 AKIRIN1 AKR1C3 AKR1C4 AKR1D1 AKR7A2 AKT1S1 ALB ALCAM ALDH1A3 ALDH4A1 ALDH5A1 ALDOA ALG3 AMACR ANKDD1A ANKRD13A ANKRD22 ANKRD33 ANKRD36C ANKRD37 ANKRD6 ANLN ANP32B ANTXR1 ANXA2 ANXA2R ANXA3 ANXA5 AP1B1 AP1G1 AP3D1 AP3S1 AP4E1 APEX1 APPL2 AR ARF1 ARF4 ARFGAP3 ARFGEF1 ARG2 ARGLU1 ARHGAP32 ARHGDIA ARHGDIB ARHGEF10 ARHGEF2 ARHGEF37 ARK2C ARL14EP ARL6IP6 ARMC12 ARNT2 ARPC1B ARPC4 ARPC5L ARRDC1 ASAP1 ASAP2 ASCL1 ASF1B ASIC1 ASMTL ASPM ASRGL1 ASZ1 ATAD2 ATAD5 ATF5 ATG101 ATG4A ATG7 ATIC ATL3 ATM ATOH8 ATOSB ATP1A1 ATP1B1 ATP2A2 ATP2B4 ATP2C1 ATP6V0A2 ATP6V0B ATP6V0C ATP6V0D1 ATP8A1 ATP9A ATPAF1 ATRN ATXN7L3 AUTS2 B2M B3GALNT2 B3GAT1 B4GALT1 BAD BAIAP2 BARD1 BASP1 BAZ2B BCAP29 BCAR1 BCHE BCL11A BCL2L1 BCL2L2 BCL3 BCL7B BCLAF1 BEND3 BEND4 BEST2 BEX1 BEX3 BEX4 BID BIVM BLMH BLOC1S6 BMPR1A BMPR1B BMPR2 BRI3BP BRMS1 BRWD1 BTBD3 BTG2 BUB3 BZW2 C14orf132 C1orf115 C1orf116 C1orf122 C1orf21 C2CD2 C2orf76 C8orf33 C8orf34 CA12 CABLES1 CACNB3 CADM1 CALD1 CALU CAMK1 CAMK2N1 CAMKV CANT1 CANX CAPN5 CAPNS1 CAPRIN1 CAPRIN2 CAPZB CARMIL1 CARS1 CASD1 CASP2 CASTOR2 CBLL1 CBR4 CBX1 CBX2 CBX4 CCDC136 CCDC14 CCDC28A CCDC57 CCDC83 CCDC86 CCNB1 CCNB1IP1 CCND1 CCNE2 CCNG1 CCNG2 CCNO CCNQ CD24 CD276 CD302 CD44 CD47 CD59 CD9 CD99 CDC14A CDC14B CDC42EP2 CDC45 CDCA4 CDCA5 CDCA7 CDH10 CDH3 CDK1 CDK14 CDK19 CDK2AP2 CDK4 CDK5R1 CDKN1A CDKN2C CDO1 CDR2L CDS1 CDV3 CEBPB CEBPD CEMIP CENPF CENPK CENPM CENPN CENPU CEP295 CEP70 CEP78 CEP95 CETN2 CFAP298 CGGBP1 CGNL1 CHAF1B CHD7 CHEK1 CHFR CHGA CHIC2 CHKA CHMP2A CHP1 CHPF2 CHPT1 CHRNA2 CIAO2A CIPC CITED2 CKAP2L CKB CKS2 CLDN1 CLDN12 CLDN7 CLEC2D CLGN CLIP3 CLK3 CLNS1A CLTA CLTB CMAS CMBL CMC2 CMTM3 CMTM7 CNDP2 CNKSR3 CNTFR COA5 COG3 COL9A2 COLEC12 COMMD3 COMMD6 COPA COPB2 COPE COPG1 COPRS COQ10B COQ8A CORO1B CORO2A COX20 COXFA4L3 CRB3 CRBN CREB3L2 CREB3L4 CREG1 CRELD2 CRIP2 CRK CRMP1 CRTAP CRYAB CSE1L CSRNP1 CSRP2 CST1 CST2 CST3 CST4 CTNNBL1 CTPS2 CTSF CTSH CTTN CTTNBP2NL CUX2 CWH43 CXADR CYB561 CYB561D2 CYB5A CYBC1 CYP1B1 CYP2U1 CYP4F12 CYP4F22 CYP4V2 CYP4X1 CYTH1 CYTH3 DACH1 DAP DBI DCAF6 DCBLD2 DCXR DDA1 DDC DDIT3 DDIT4 DDN DDT DECR1 DECR2 DEGS1 DEK DENND11 DEPDC1B DEPTOR DERL2 DESI1 DHCR24 DHRS7 DHX40 DIPK1B DIS3L DISP2 DLGAP5 DLL1 DLL3 DLX1 DLX5 DNAJA4 DNAJB11 DNAJB12 DNAJB9 DNAJC10 DNASE2B DNLZ DNM1L DNM2 DNMT1 DOCK10 DOLPP1 DPH5 DPP3 DPP4 DPY19L2 DPYSL2 DPYSL3 DRAM1 DRAP1 DSCC1 DSEL DTX2 DUSP3 DUT DYNLL2 DYRK2 E2F2 E2F3 EAF2 ECT2 EDEM1 EDEM2 EEF1A1 EEF1B2 EEF2K EFCAB11 EFCAB12 EFNB2 EFNB3 EFR3A EHBP1 EIF2B4 EIF3E EIF3L EIF4B EIF4E3 EIF4G1 EIF4H ELF2 ELK4 ELL2 ELOVL2 ELOVL5 ELOVL7 EMC6 EML4 EMP1 ENC1 ENDOD1 ENDOG ENO1 ENO2 ENOSF1 ENTPD4 ENTR1 ENTREP1 EPHA4 EPN1 ERN1 ERRFI1 ESD ESYT2 ETNK1 EVI5L EVL EXOSC5 EXPH5 EYA2 F2R F2RL1 F5 FABP5 FADS1 FADS2 FAM107A FAM110A FAM110B FAM111A FAM117B FAM135B FAM13A FAM13B FAM171A1 FAM174C FAM177A1 FAM216A FAM241A FAM91A1 FANCD2 FANCG FANCI FAR1 FAS FASN FASTK FBLN2 FBXO32 FBXO46 FBXO5 FBXO7 FBXW2 FECH FEN1 FFAR4 FGD4 FGFR3 FGFRL1 FHOD3 FICD FIGNL1 FJX1 FKBP11 FKBP1A FKBP1B FKBP2 FKBP3 FKBP5 FLII FLNB FMO5 FOLH1 FOXJ1 FOXN2 FOXN3 FRAS1 FSTL1 FXYD3 FZD1 FZD3 FZD4 FZD5 FZD8 G3BP2 GABBR2 GADD45G GALK2 GAPDH GARNL3 GAS2L1 GASK1B GATA2 GBA2 GBF1 GCA GCC2 GCLC GCOM1 GDF15 GDI1 GEMIN4 GET4 GFI1 GFPT1 GGCT GHR GINS2 GIPC1 GJA3 GLB1L2 GLIS3 GLMN GLRX GLRX2 GLUD1 GMCL1 GMNN GMPPA GMPPB GMPR2 GNA11 GNAQ GNB2 GNE GNG10 GNG4 GNL3 GNMT GOLGA2 GOLGA3 GOLGB1 GOLIM4 GORASP1 GORASP2 GOSR2 GPATCH4 GPCPD1 GPR137 GPR137B GPR160 GPR162 GPRASP3 GPRIN2 GPS2 GPSM1 GPT2 GRB10 GREB1 GRK2 GSDME GSPT1 GSR GSTO1 GSTO2 GTPBP3 GUCY1A1 H2AC20 H2BC5 HACD2 HADH HAT1 HAUS8 HBEGF HBQ1 HDAC2 HDHD2 HELLS HENMT1 HEPACAM2 HERC1 HERC3 HERPUD1 HES1 HES2 HES4 HES6 HHAT HID1 HILPDA HIPK2 HLA-DMB HLTF HM13 HMG20B HMGA1 HMGB2 HMGCS1 HMGN4 HMGXB3 HMMR HNRNPA0 HNRNPC HNRNPDL HOMER2 HOPX HOXA5 HOXA9 HOXC4 HOXC8 HOXC9 HPGD HRAS HS6ST1 HS6ST2 HSD17B6 HSP90B1 HTRA1 HYOU1 IARS2 ID1 ID2 ID3 IDH1 IDH3A IDH3G IDI1 IFI30 IGBP1 IGF1R IGFBP2 IGFBP3 IGFBP5 IGSF5 IL10RB IL20RA IL6ST IMPDH1 IMPDH2 INHBB INPP1 INPPL1 INSIG1 INSIG2 INTS6 IP6K1 IPPK IRF2BP2 IRF2BPL IRF7 IRX3 IRX4 ISCU ISG20 ISOC2 ITGB5 ITM2A ITPR3 ITSN1 IVD JADE1 JAM3 JMJD6 KAT2A KBTBD11 KCNG3 KCNH2 KCNMA1 KCNN2 KCTD12 KDELR2 KDELR3 KDM2B KDM4B KHDRBS1 KHDRBS3 KIAA1217 KIAA1958 KIF11 KIF15 KIF22 KISS1R KLC2 KLF11 KLF15 KLF4 KLHL24 KLHL3 KLHL36 KLHL5 KLHL7 KLK3 KMT5B KNSTRN KNTC1 KRAS KRT10 KRT18 KRT19 KRT8 LAMB1 LAMC1 LAMTOR2 LANCL1 LAP3 LAPTM4B LARP1B LASP1 LAT2 LDHB LDLR LDLRAD3 LETMD1 LGALS8 LGALSL LGI1 LHX2 LIAS LIFR LIG1 LIMS1 LIPG LLPH LMNA LMO4 LOC102724197 LONRF1 LPCAT3 LPL LPP LRATD2 LRIG1 LRP3 LRP5 LRRC20 LRRC26 LRRC31 LRRC37B LRRC58 LRRC75B LRRFIP2 LRRN1 LSM2 LSM3 LSM5 LTA4H LUC7L3 LUM LYN LYPLA2 LYSET LYZ MACIR MACROH2A2 MAD2L1 MAF MAGEH1 MALT1 MAN1C1 MAN2A1 MAN2B2 MANBA MANF MAOA MAP1B MAP3K20 MAP3K5 MAP3K6 MAP7D1 MAP7D2 MAPK6 MAPKAP1 MAPKAPK3 MAPRE3 MARCHF6 MARCKS MARF1 MARVELD3 MAST4 MATK MATN2 MAZ MBNL2 MBOAT1 MBOAT2 MCM10 MCM2 MCM3 MCM4 MCM6 MCM7 MCRIP2 MCUB MDC1 MED19 MED8 MELK MESP1 METAP2 METRNL MEX3A MGAT1 MGAT2 MGME1 MGP MGST1 MGST3 MICAL1 MID1 MIS18A MIS18BP1 MLH1 MLLT11 MLX MME MMP10 MOAP1 MOB4 MOK MORF4L2 MPC2 MPHOSPH9 MPP1 MPZL1 MRFAP1 MRPL35 MRPL39 MRPL41 MRPS12 MRPS18A MRPS21 MRPS25 MS4A8 MSMB MSMO1 MT1X MTAP MTARC1 MTLN MTMR2 MTMR9 MTRFR MTURN MUC20 MYADM MYBPC1 MYC MYDGF MYH10 MYL12A MYLK MYO1B MYO1C MYOF MYT1 NAAA NAALAD2 NACA NANS NAP1L1 NAPEPLD NCALD NCAPD2 NCAPD3 NCAPG NCAPG2 NCK2 NCOA7 NDC80 NDEL1 NDRG1 NDRG3 NDRG4 NECTIN2 NEDD4L NEDD9 NEFH NEK1 NEMP1 NEO1 NET1 NETO1 NETO2 NEURL3 NFKB1 NFKBIA NGRN NHLRC3 NIBAN1 NIBAN2 NKX2-2 NME2 NMT2 NOP53 NOP56 NPLOC4 NPM3 NPTN NR1D2 NR4A2 NR5A2 NREP NRIP1 NRP1 NRXN2 NSA2 NSDHL NSG1 NSL1 NT5DC3 NTAQ1 NTN4 NTPCR NUDT11 NUDT16L1 NUDT22 NUP107 NUP133 NUP160 NUP37 NUP54 NUP93 NUSAP1 OAF OARD1 OAS3 OCEL1 OCIAD2 ODC1 OGA OGT OIP5 OPA3 OPRK1 OPTN OR51E1 ORC3 ORC5 ORM1 ORM2 OSBPL1A OSBPL5 OSBPL8 OSGIN1 OXTR P4HB PAAF1 PABPC1L PACS1 PACSIN2 PAF1 PAGR1 PAK1 PALS1 PANK1 PAPSS2 PAQR4 PARM1 PARP8 PARPBP PASK PBK PCLAF PCMTD1 PCMTD2 PCNA PCNP PCNX4 PCP4 PCYOX1 PDCD4 PDE8B PDIA4 PDIA5 PDIA6 PDK3 PDLIM3 PDPK1 PDPR PDSS2 PEA15 PEG10 PELI2 PEX10 PEX13 PEX2 PFKFB2 PFKM PFN2 PGAP2 PGAP6 PGC PGLYRP2 PGM3 PHF1 PHF12 PHF21A PHGDH PHGR1 PHKA2 PHLDA2 PIAS1 PICALM PICK1 PIGF PIGH PIGN PIK3C2B PIM3 PIP4P1 PITHD1 PITX1 PKD2 PKIA PKIB PKP1 PLA1A PLA2G2A PLA2G7 PLAAT3 PLCXD1 PLEKHB2 PLEKHH1 PLIN2 PLOD3 PLP1 PLPP3 PLPP6 PLS1 PLXNA3 PMEPA1 PMM1 PMM2 PNKD PNLIP PODXL POGLUT1 POGLUT3 POLA2 POLD4 POLE3 POLQ POLR1D POLR1E POLR2M POLR3E POPDC1 PPA2 PPAT PPFIA2 PPFIBP1 PPIL3 PPM1B PPM1H PPP1R16A PPP1R3C PPP1R7 PPP2CB PPP2R5B PPT1 PRAC1 PRAG1 PRAME PRCP PRDM1 PREB PRIM1 PRKAR2A PRKCA PRKCD PRKD1 PRKDC PRKX PRNP PROM2 PRPF4 PRR15L PRR16 PRRT3 PRSS23 PRUNE2 PRXL2C PSAT1 PSD3 PSENEN PSIP1 PSMC4 PSMD1 PSMD8 PSMG1 PSMG4 PTBP2 PTGER2 PTGER4 PTGFR PTGR1 PTP4A3 PTPRM PTTG1 PUF60 PUSL1 PWWP3B PYGB PYM1 PYROXD2 QDPR RAB17 RAB1B RAB23 RAB27A RAB27B RAB35 RAB3B RAB40B RAB4B RAB5C RAB5IF RABAC1 RAD21 RAD51AP1 RAD54L RAI14 RAI2 RALB RALY RAMP1 RAP1GAP RAP2B RASSF2 RASSF7 RBBP8 RBBP9 RBM12 RBM4 RBM7 RCN1 RCOR3 RDH11 REEP1 REEP5 REG4 RELL1 RELL2 REP15 RESF1 RETREG1 REXO2 RFC4 RFC5 RFPL2 RFX5 RFX7 RGCC RGS10 RGS17 RGS2 RHBDD2 RHBDD3 RHBDF1 RHBDL3 RHOBTB3 RHOU RIDA RIMBP2 RIPK2 RIPPLY3 RLIG1 RMC1 RMI2 RNASET2 RNF103 RNF130 RNF148 RNF185 RNF19A RNF212 RNF34 RNF41 RNF44 RNH1 ROMO1 RPA1 RPA2 RPAIN RPAP2 RPL10A RPL13A RPL15 RPL17 RPL21 RPL23A RPL26 RPL34 RPL37 RPL5 RPL7 RPL7A RPL9 RPN1 RPS15A RPS19BP1 RPS24 RPS29 RPS3 RPS3A RPS4X RPS4Y1 RPS6KA5 RPS6KB2 RRAS2 RRBP1 RRM1 RSPH4A RTN1 RTN3 RTN4 RUNDC3B S100A10 S100A11 S100P SAAL1 SALL2 SALL4 SAMD5 SAR1B SAT1 SBK1 SBSPON SC5D SCAMP2 SCAMP3 SCAMP5 SCAND1 SCCPDH SCPEP1 SCYL1 SDF2L1 SDF4 SDHAF3 SEC11C SEC13 SEC14L2 SEC16A SEC23B SEC24C SEC24D SEC31A SEC61A1 SEC61B SEC61G SELENOS SEMA3C SEMA4A SEMA4D SEPHS1 SEPTIN11 SEPTIN3 SERINC2 SERP1 SERPINA3 SERPINI1 SERTAD1 SERTAD2 SERTAD3 SESN1 SESN3 SET SEZ6 SFXN5 SGK1 SGSH SGSM1 SH3BGRL3 SH3BP4 SH3GL3 SH3PXD2A SH3RF1 SHC1 SHROOM3 SI SIL1 SIM2 SINHCAF SIRPA SIX4 SKP2 SLC15A2 SLC16A10 SLC17A4 SLC1A4 SLC1A5 SLC22A23 SLC22A5 SLC25A1 SLC25A36 SLC25A42 SLC26A2 SLC26A3 SLC27A2 SLC27A3 SLC29A1 SLC2A12 SLC2A3 SLC2A5 SLC30A2 SLC30A9 SLC31A2 SLC35A1 SLC35A5 SLC35B1 SLC35C1 SLC35D4 SLC35E2B SLC35E3 SLC35F2 SLC35F3 SLC36A1 SLC3A1 SLC41A1 SLC44A1 SLC45A3 SLC52A2 SLC60A1 SLC61A1 SLC7A2 SLCO5A1 SMAD3 SMAP1 SMARCA2 SMARCC1 SMC2 SMC4 SMCO4 SMG5 SMOC2 SMOX SMPD2 SMS SMYD3 SNAI2 SNAP91 SNAPC2 SND1 SNRK SNRPF SNX10 SNX25 SNX5 SOBP SOCS2 SORBS2 SORD SORL1 SOX4 SOX9 SPATC1L SPCS3 SPDEF SPG21 SPOCK1 SPOCK2 SPON2 SPRY1 SPRYD3 SPRYD7 SPTBN1 SREBF1 SRGAP3 SRI SRM SRP19 SRP68 SRPK2 SRPRA SRSF6 SRSF7 SSBP3 SSR1 SSR3 SSR4 ST3GAL4 ST6GALNAC1 ST6GALNAC5 ST7 STAG2 STARD10 STC2 STEAP1 STEAP4 STK17B STK39 STMN1 STT3A STX3 STX5 STXBP6 STYK1 SURF4 SUSD6 SVIL SYNM SYPL1 SYTL2 SYVN1 TACC2 TACSTD2 TAF10 TANC1 TAP1 TARBP1 TAX1BP1 TBC1D14 TBPL1 TBX1 TCEAL3 TCEAL8 TCF3 TCFL5 TDP1 TEAD2 TECPR1 TESC TESK1 TESK2 TEX2 TFAP2A TFF1 TFF3 TFG TFPT TGFA TGIF1 TGIF2 TGM2 THOC1 THOC2 THOC3 THOC5 THUMPD2 THYN1 TIA1 TIMELESS TIMP2 TIPARP TJP2 TK1 TM4SF1 TM9SF1 TMC6 TMCC3 TMED10 TMED2 TMED3 TMED5 TMED6 TMED9 TMEM106C TMEM121B TMEM123 TMEM125 TMEM126B TMEM132A TMEM158 TMEM178A TMEM192 TMEM214 TMEM45B TMEM51 TMEM62 TMEM79 TMEM87B TMEM97 TMEM98 TMPRSS2 TMSB15A TMSB15B TMTC4 TMX1 TNFAIP3 TNFAIP8 TNFRSF10B TNFRSF21 TNFSF10 TOB1 TOMM20 TOMM7 TOP1MT TOP2A TOX2 TP53INP1 TP53INP2 TPD52 TPM3 TRAF3IP2 TRAPPC5 TRIB1 TRIB2 TRIM25 TRIM27 TRIM68 TRIP13 TRPM4 TRPM8 TRPV6 TSC22D1 TSPAN13 TSPAN5 TSPAN8 TSPAN9 TSPYL2 TTK TUB TUBA3E TUBB TUBB4B TUBG1 TUT7 TWSG1 TXNDC11 TYMS UAP1 UAP1L1 UBA1 UBASH3B UBE2G1 UBE2G2 UBE2L6 UBE2M UBE2T UBP1 UBR5 UGT2B11 UGT2B15 UGT2B17 UGT2B28 UGT2B7 UGT8 UHRF1 UNC13B UNC5A UNC93B1 UNG UPF1 UPK3BL1 UPP1 USP1 USP33 USP7 VASH2 VAV3 VCP VGF VGLL4 VLDLR VMP1 VPS13A VPS26B VPS37D VSTM2L WASF3 WDFY2 WDR1 WDR12 WDR37 WDR45B WDR54 WEE1 WFS1 WHAMM WIPI1 WLS WNK4 WNT10B WNT2 WWC1 XBP1 XPO1 XPR1 XYLT2 YEATS2 YEATS4 YIF1A YIPF1 YPEL1 YPEL2 YRDC YTHDC1 YWHAH YWHAZ ZBED3 ZBTB16 ZC2HC1A ZC3H12A ZC3HAV1 ZDHHC24 ZDHHC9 ZFAND2B ZFAND3 ZFHX3 ZFP36 ZFP36L2 ZFPL1 ZFTA ZHX1 ZHX3 ZMIZ1 ZMPSTE24 ZNF146 ZNF217 ZNF239 ZNF28 ZNF302 ZNF350 ZNF362 ZNF385B ZNF395 ZNF462 ZNF467 ZNF503 ZNF525 ZNF541 ZNF579 ZNF581 ZNF589 ZNF593 ZNF615 ZNF680 ZNF697 ZNF704 ZNF706 ZNF761 ZNF765 ZNF813 ZNF827 ZNF830 ZNF84 ZNF841 ZNHIT3 ZYG11B ZZEF1
Column: supp_gku1375_nar-02461-x-2014-File012.xlsx-siPIAS1_Androgen_regulated-Symbol
Caption: SUPPLEMENTARY DATA

Genes (126): ACKR3 ACOX2 ACSL1 ADIRF AHNAK AKAP7 ALB ALCAM ALDH1A1 ANXA1 APOD ARFGEF3 ARHGDIB ARHGEF37 ASB9 ASTN2 ATOH1 ATP1B1 ATP8B2 BAMBI BASP1 BBS4 BCAT2 C1QBP CALD1 CAMK2N1 CAPN5 CDH10 CDKN1A CDKN1C CEMIP CFAP69 CHN2 CKS2 CLIP3 COXFA4L3 CTNNBL1 DDC DPY19L2 DUSP1 ELAPOR1 FFAR4 GCNT1 GHR GRB10 GUCY1A1 H2AC6 HEPACAM2 HERC5 HES6 HMGCS1 HMGCS2 HSD17B6 IGFBP3 IGFBP5 IRS2 KCTD12 KLHL24 KRT8 LIMS1 LRRC31 LYAR MAFB MAN1C1 MAP3K5 MB MCCC2 MS4A8 MSMO1 MYBPC1 MYO1G NCALD NKX2-2 NTN4 NWD1 OPRK1 PARP9 PDLIM3 PHGR1 PIAS1 PLEKHH1 PLOD2 PLPP1 PPFIA2 PRUNE2 PTGER2 RAB3B RAI2 RAP1GAP RASD1 REEP1 RGS2 RHBDL3 RIMBP2 RUSC1 SAPCD2 SCNN1A SH3PXD2A SIDT2 SLC12A2 SLC22A3 SLC25A1 SLC30A2 SLC38A11 SLC3A1 SLC45A3 SMPDL3A SNAP91 SNX5 SOX4 TEAD2 TFF1 TFF3 TGM2 TMEM178A TMEM45B TNFRSF19 TRIM2 TSC22D3 TTC12 UGT2B17 VSTM2L VTN YBX3 ZCCHC24 ZMIZ1
Column: supp_gku1375_nar-02461-x-2014-File012.xlsx-siPIAS1_Vehicle_regulated-Symbol
Caption: SUPPLEMENTARY DATA

Genes (782): AAMDC ABCA1 ABLIM1 ABRACL ACAA1 ACAA2 ACADVL ACOX2 ACSL1 ACSS1 ACTL10 ACTN1 ADAMTS8 ADAMTS9 ADARB1 ADAT3 ADCY1 ADGRF5 ADIRF ADRA2A ADRB1 ADRM1 ADSS2 AGL AHCYL2 AK3 AKAP12 AKIRIN1 AKR1D1 AKT1S1 ALDH4A1 ALDH5A1 ALDOA ANKDD1A ANKRD33 ANKRD36C ANLN ANP32B ANXA3 AP3D1 AP3S1 AP4E1 APEX1 APPL2 ARF1 ARGLU1 ARHGAP32 ARHGDIA ARK2C ARL14EP ARL6IP6 ARNT2 ARPC1B ARPC4 ARPC5L ASAP1 ASCL1 ASPM ATAD2 ATG101 ATG4A ATIC ATL3 ATOSB ATP2C1 ATP6V0C ATP6V0D1 ATP8A1 ATXN7L3 AUTS2 B3GALNT2 B4GALT1 BAD BAZ2B BCAP29 BCAR1 BCHE BCL7B BCLAF1 BEST2 BEX4 BID BLMH BLOC1S6 BMPR1A BMPR2 BRWD1 BUB3 C14orf132 C1orf122 C1orf21 C2CD2 CACNB3 CALD1 CALU CAMK1 CAPNS1 CAPRIN1 CARS1 CASP2 CASTOR2 CBX1 CBX4 CCDC136 CCDC28A CCNB1 CCND1 CCNG1 CCNQ CD24 CD276 CD44 CD99 CDC14A CDK2AP2 CDK5R1 CDKN2C CDO1 CDS1 CDV3 CEBPB CENPK CEP70 CEP95 CGGBP1 CGNL1 CHD7 CHFR CHGA CHMP2A CHPF2 CKAP2L CKS2 CLDN1 CLEC2D CLGN CLIP3 CLNS1A CLTA CLTB COA5 COMMD3 COMMD6 COPA COPB2 COX20 CRB3 CRBN CREG1 CRK CRMP1 CSE1L CSRNP1 CSRP2 CTTNBP2NL CUX2 CYB561D2 CYP1B1 CYP4F12 CYP4F22 CYP4X1 DAP DCBLD2 DDA1 DDIT3 DDN DDT DECR1 DEGS1 DEK DEPDC1B DEPTOR DERL2 DESI1 DHX40 DISP2 DLGAP5 DLL3 DLX1 DLX5 DNAJB11 DNAJB12 DNASE2B DNLZ DNM1L DNM2 DOLPP1 DPH5 DPP4 DPYSL3 DRAM1 DRAP1 DYNLL2 DYRK2 ECT2 EDEM2 EEF1A1 EEF1B2 EFCAB12 EFNB3 EIF3E EIF3L EIF4B EIF4E3 EIF4G1 EIF4H ELF2 EMC6 EML4 ENDOD1 ENDOG ENO1 ENOSF1 ENTPD4 ENTR1 EPN1 ESD ESYT2 ETNK1 EVI5L EVL EXOSC5 EXPH5 F5 FADS2 FAM110A FAM135B FAM13A FAM13B FAM174C FAM216A FAR1 FASTK FBXO32 FBXO7 FBXW2 FECH FFAR4 FGD4 FIGNL1 FJX1 FKBP11 FKBP1A FKBP3 FLII FMO5 FOXJ1 FOXN2 FXYD3 FZD3 FZD4 GAPDH GARNL3 GAS2L1 GBA2 GBF1 GCA GCC2 GCLC GDI1 GEMIN4 GET4 GFI1 GGCT GHR GJA3 GLIS3 GMCL1 GMPR2 GNA11 GNB2 GNG10 GNL3 GOLGA2 GOLGA6L9 GORASP2 GPATCH4 GPR137 GPR137B GPR160 GPRASP3 GPS2 GPSM1 GSDME GSPT1 GTPBP3 GUCY1A1 H2AC20 HACD2 HAT1 HBEGF HDAC2 HDHD2 HENMT1 HEPACAM2 HES6 HHAT HID1 HILPDA HLTF HMGA1 HMGN4 HMMR HNRNPA0 HNRNPC HOXA9 HRAS HS6ST2 HSP90B1 IARS2 ID1 ID2 ID3 IDH3G IGBP1 IGSF5 IL6ST IMPDH1 INHBB INPPL1 INSIG2 INTS6 IP6K1 IPPK IRF2BP2 IRF7 IRX3 ISG20 ISOC2 ITGB5 IVD JADE1 JMJD6 KAT2A KDELR2 KDM2B KDM4B KIAA1217 KIAA1958 KLC2 KLF11 KLHL7 KLK3 KMT5B KNSTRN KRT10 KRT18 LAMTOR2 LAP3 LARP1B LDHB LGALS8 LGALSL LGI1 LLPH LMNA LOC102724197 LPL LPP LRRC31 LRRC37B LRRC58 LSM3 LSM5 LUC7L3 LYN LYPLA2 LYZ MAGEH1 MAN1C1 MAN2A1 MANF MAOA MAP3K20 MAP7D2 MAPKAP1 MAPRE3 MARCHF6 MARF1 MAST4 MAZ MBNL2 MCRIP2 MCUB MED19 MED8 MESP1 METAP2 MEX3A MGAT1 MGAT2 MGST1 MGST3 MIS18BP1 MLH1 MLLT11 MLX MMP10 MOK MORF4L2 MPHOSPH9 MRPL39 MRPS12 MRPS18A MRPS21 MRPS25 MS4A8 MSMB MT1X MTAP MTLN MTRFR MYADM MYH10 MYLK NACA NAPEPLD NDC80 NDEL1 NDRG3 NEDD9 NEK1 NEO1 NET1 NETO2 NGRN NHLRC3 NIBAN1 NME2 NOP56 NPLOC4 NPTN NR5A2 NREP NRIP1 NSA2 NSL1 NT5DC3 NTAQ1 NUDT16L1 NUP133 NUP160 NUP37 NUP54 OARD1 OCIAD2 OGA OGT OPA3 OPTN OR51E1 ORC5 OSBPL1A OXTR PAAF1 PACS1 PAF1 PAGR1 PANK1 PARM1 PARP8 PARPBP PCMTD1 PCMTD2 PCNP PCYOX1 PDE8B PDIA4 PDIA6 PDK3 PDPK1 PEG10 PEX2 PFN2 PGAP2 PGLYRP2 PHF1 PHF12 PHF21A PHKA2 PIGF PIGN PIK3C2B PIM3 PIP4P1 PITHD1 PITX1 PKD2 PKIB PKP1 PLCXD1 PLOD3 PLS1 PLXNA3 PMEPA1 PMM1 PMM2 PNLIP PODXL POGLUT1 POLE3 PPA2 PPAT PPFIBP1 PPIL3 PPP1R16A PPP1R7 PPP2R5B PPT1 PRAME PREB PRKCA PRNP PRSS23 PRXL2C PSD3 PSENEN PSMC4 PSMD1 PSMD8 PSMG1 PTBP2 PTGER4 PTP4A3 PTTG1 PUF60 PUSL1 PYM1 PYROXD2 RAB17 RAB1B RAB23 RAB27A RAB35 RAB3B RAB4B RAB5C RAB5IF RAD21 RAI2 RALB RAP2B RBM12 RBM4 RBM7 RCOR3 RDH11 REEP5 RELL1 REP15 RESF1 RFX5 RFX7 RGCC RGS2 RHBDD3 RHBDL3 RHOBTB3 RIDA RIMBP2 RIPPLY3 RLIG1 RNF148 RNF185 RNF212 RNF44 RNH1 ROMO1 RPAIN RPAP2 RPL10A RPL13A RPL15 RPL17 RPL21 RPL23A RPL26 RPL34 RPL5 RPL7 RPL7A RPL9 RPN1 RPS15A RPS19BP1 RPS24 RPS3 RPS3A RPS4X RPS4Y1 RPS6KB2 RRAS2 RSPH4A RTN1 S100A10 S100A11 SCAMP2 SCAMP3 SCAND1 SCYL1 SDF2L1 SDF4 SDHAF3 SEC13 SEC14L2 SEC31A SEMA4A SEPHS1 SEPTIN11 SERPINI1 SERTAD3 SET SEZ6 SH3BGRL3 SHC1 SIL1 SIM2 SINHCAF SIX4 SLC1A4 SLC25A1 SLC25A36 SLC2A12 SLC30A9 SLC35A1 SLC35A5 SLC35B1 SLC35D4 SLC35E2B SLC35F3 SLC36A1 SLC7A2 SMARCC1 SMC2 SMC4 SMCO4 SMG5 SMOX SMPD2 SNAPC2 SNRPF SNX10 SORBS2 SORL1 SOX4 SPOCK2 SPRY1 SPRYD3 SPRYD7 SPTBN1 SREBF1 SRM SRP19 SRP68 SRPK2 SRPRA SRSF6 SRSF7 SSBP3 SSR4 STAG2 STARD10 STEAP1 STK17B SUSD6 SYNM SYPL1 TACSTD2 TAF10 TANC1 TAP1 TBC1D14 TBX1 TCEAL3 TCEAL8 TCF3 TCFL5 TEAD2 TFG TGIF1 TGIF2 TGM2 THOC1 THOC2 THUMPD2 TIA1 TJP2 TMED2 TMED3 TMEM126B TMEM132A TMEM214 TMEM51 TMEM97 TMEM98 TMSB15A TMSB15B TMTC4 TMX1 TNFAIP8 TNFRSF10B TNFSF10 TOMM20 TOMM7 TOP1MT TRAPPC5 TRIB2 TRIM25 TRIM27 TRIM68 TRPM4 TRPM8 TSPAN9 TUBB4B TUBG1 TWSG1 TXNDC11 UAP1L1 UBA1 UBE2G1 UBE2G2 UBE2M UBP1 UBR5 UGT2B11 UGT2B28 UGT2B7 UNC13B UNC5A UPF1 UPP1 USP1 USP7 VASH2 VAV3 VCP VGLL4 VLDLR VMP1 VPS13A VPS37D WDFY2 WDR12 WDR45B WFS1 WLS WNK4 WNT10B XPO1 XYLT2 YEATS2 YPEL2 YRDC YTHDC1 YWHAH YWHAZ ZBED3 ZC3H12A ZDHHC24 ZFAND2B ZFAND3 ZFHX3 ZFPL1 ZHX1 ZHX3 ZMPSTE24 ZNF146 ZNF239 ZNF28 ZNF302 ZNF362 ZNF467 ZNF579 ZNF593 ZNF680 ZNF706 ZNF830 ZNF84 ZNF841 ZNHIT3 ZYG11B ZZEF1
Column: supp_gku1375_nar-02461-x-2014-File012.xlsx-PIAS1_masked_genes-Symbol
Caption: SUPPLEMENTARY DATA

Genes (130): ABHD2 ACAD8 ADAMTS1 ADGRG2 ADM AFF3 ALDH1A1 ALDH1A3 ANXA2 ANXA2R ASB9 ATP1A1 ATP1B1 ATP5F1D BCL6 BHLHE40 BKGD BTG1 CBLL1 CCNO CDC45 CEBPD CEMIP CMTM3 CNKSR3 COXFA4L3 CRELD2 CXADR CXCL10 DIPK1A DPY19L2 EFNB2 ELL2 ELOVL5 ENTREP1 ERRFI1 FBP1 FICD FZD8 GK5 GLUD1 HERC3 HERC5 HES1 HK2 HMGCS2 HOMER2 HPGD HS6ST1 IDH1 IFRD1 IGFBP3 KCNQ3 KCTD12 KCTD3 KLK2 LRRFIP2 LTA4H MAF MAFB MALT1 MAP1B MSRB2 MT2A MYC MYOF NCALD NCAPD3 NEFH NETO1 NTN4 OPRK1 ORM2 OVGP1 PACSIN1 PDLIM3 PDZRN3 PFKFB4 PGC PIK3C2A PLEKHH1 PLPP1 PLPP3 PPFIA2 PPM1B PPM1E PRAG1 PRR15L PTGER2 PTGES PXMP2 RASD1 REEP1 REX1BD REXO2 RGS10 RNF145 RRM2 RUSC1 S100P SEMA3C SERPINA3 SLC26A3 SLC2A3 SLC30A2 SLC44A3 SLC4A4 SLC4A7 SORD ST6GAL1 ST6GALNAC1 STARD3NL TACC2 THBS1 THOC5 THYN1 TMEFF2 TMEM106C TMEM121B TMEM45B TMPRSS2 TPD52L1 TRIM48 TRIM51 TTR UAP1 VAV2 YIPF1 ZNF385B ZNF83
Column: supp_gku1375_nar-02461-x-2014-File012.xlsx-AR-reg_genes_imapcted_by_siPIAS-Symbol
Caption: SUPPLEMENTARY DATA

Paper: PMC4333416
